Source: Rummagene, which extracts columns of genes from supplementary tables. Genes are given as human symbols even where the study used another organism, and not in the table's order.

Genes (2062): DIAPH1 RPS11 DDX41 PPIL3 BRCA1 USP10 LUC7L3 SBDS NAT10 IDH2 AFDN RPL37 UTP3 TRIM56 ZC3HC1 TRMT112 IPO7 SAMD4A HDGF OLA1 PSMA4 RPGR TMSB4X RBMY1E CRNKL1 TEX13A H4C4 TENT2 CPSF4 DHX30 RPP30 CTU1 RBM6 TRMT44 C1orf35 VIL1 ELAPOR1 ADD1 RPL37A DROSHA RARS2 SNRPD3 PSMA1 SYMPK CAT RPS29 NMT1 TNPO2 PIH1D2 CLK2 MRTO4 RRP12 EIF3M L1TD1 MRPL39 HELZ2 XIRP1 IFIT1 GLRX3 IPO5 RPL5 NQO1 RBFOX2 PABPC1L2A CCNT1 NSFL1C NOL10 EIF4G1 TDRD10 XAB2 F11R PUM3 REXO1 PNN EED CNDP2 TSEN34 RNASE12 UBAP2L NAF1 N4BP1 CCAR2 C14orf93 SMG5 ZCCHC9 EIF4G2 CNN2 TOP2A ELAVL3 ADAD2 ZCCHC3 MOV10 DDX55 NME1 RPL15 RPL3 TDRD7 ALDOA MRPL50 PABPC4L EIF1B R3HCC1 KRI1 NDUFS6 RPL39 MSN NGDN RPL27 H4C15 TDRD12 APOBEC3C CISD2 RBM20 AUH EIF2A RIMS1 MRPS7 EBP EXOSC7 CFAP65 NOP58 EIF3H PTBP3 USP39 HTATSF1 PDE12 CNOT3 APOBEC3F SNRPF BAZ2A TFRC CSTF3 RTF1 GSTP1 PRPF18 PNLDC1 YTHDF1 MRPL13 PIWIL1 TOP3B H1-2 XRN1 BICC1 PTCD3 ZNF473 TXNDC5 MRPL55 PFN1 UTP15 AZGP1 RPS27L RC3H1 EXOSC8 RNASE7 INTS1 CSE1L THOC7 PCSK9 MRPS31 RPL36AL IGHMBP2 PUS1 GTPBP2 EIF3J ELAVL1 SUPT6H RANBP2 PABPC5 CCDC59 MRPS10 CDC40 FAM120C DNAJA1 ISG20 MAP1B YWHAZ CCDC124 SKIC8 NOP56 MRPS28 SAMSN1 PTMA RSL24D1 PTBP2 CDK9 RBMXL3 WARS1 INTS4 EIF2B2 MKI67 UPF3A DIMT1 MKRN1 SUMO2 DDX3X ALDOC ESRP1 TRUB2 DLD DCP1B MRPS18C RNH1 MAT2A TDRKH RCL1 CD2BP2 SRSF1 PTBP1 LRP1 RPSA MARF1 ANGEL2 FEN1 FN1 LSM14B EIF4G3 MRPL14 CELF5 DHX16 MYH14 TNRC6A SRPK2 FASTKD1 MECP2 SAFB2 TBL3 AGO3 CARS2 NOC4L BAZ2B DSP DDX21 TXN CWC27 MRPS9 SF3B5 BTF3 PRPF40A TRMT2A DDX1 RBMY1F PRRC2C RNASE8 PCDHGA9 RNASEH2C NVL AHNAK ZNF346 TWF2 ALKBH5 CELF4 NSF PHAX EEF1D RTRAF MRPS27 POLR2K RPL32 THOC5 RIGI NXF2 LAS1L EEF1G POLR2A MMAA BAZ1B FXR1 SNRNP200 CNP HOOK1 HNRNPUL1 PAPOLB TCP1 NUDT16 DXO RBPMS2 HMGA1 RNF113B PELP1 MANF TFIP11 DHX15 EIF2S3B DDX49 FCF1 RRP36 PIWIL2 UBTF PAPOLA ESS2 RUVBL1 EIF2B5 SPATS2 PAICS SUGP2 EXOSC9 TYW3 SNRPA RRP1 RBM33 ZNF598 HNRNPA1 HENMT1 SUGP1 KCTD12 MCRIP2 HEATR1 RPL22 AFF3 MRPS34 GAPDH DRG1 PYM1 GFM1 ANXA2 RTL3 CNBP RBM26 SRSF4 NHP2 SSU72 MAZ XRCC6 PRRC2B KYAT3 SRRM1 SNRNP35 LRRC47 GLE1 CCDC9 SNRNP25 RPF1 PPIE UPF3B MRPL58 RPS24 HSPE1 IPO13 CNOT11 ASCC3 GTPBP4 ZC3H8 COPB1 POP4 OTUD4 PGRMC1 TES CCDC9B RPS4Y1 MTRF1L HNRNPF MAP2 LARP4 STX18 UCHL5 RADX TRMT61A ZC3HAV1L SRSF11 ARHGEF1 ILF3 LSM6 ZCCHC2 TASOR EFTUD2 SEPSECS UTP20 PPIH SF1 MRM1 NKRF PURA SNRPB HNRNPAB PEF1 MBNL3 MAT1A PUS7 MDC1 NAP1L4 MYEF2 FKBP3 TRNT1 TBCA SF3A3 HNRNPA2B1 GDI2 NCBP2 DDX4 MKRN3 DZIP3 RPP14 NARS1 PARP12 BRIX1 RBM12 RPS15A XPO5 GNL3 PDIA2 TRA2A TRIM25 DYNC1H1 CEP43 EDC4 DYNLL1 WDR33 STRAP DST DNAAF6 MRPL34 MYBBP1A CMSS1 ADARB1 DICER1 FASN STXBP1 DQX1 MRPL28 EIF3D ZC3H4 MRPL54 ERI1 EXOSC1 TRIP6 PATL2 SNRNP40 EIF5 KARS1 RPS26 MRPS11 RBMY1B APOBEC4 STK10 R3HDM2 TKT COL14A1 GEMIN8 MSI2 TIAL1 FYTTD1 YTHDF3 HUWE1 ZRSR2 U2SURP TTF2 CANX PURG MATR3 RPS5 RPL8 FASTKD5 TRMT10B MRPS5 EIF3C TNPO1 SFPQ LONP1 SYNE2 ZCCHC7 RCC2 PTRHD1 LARP7 MEX3D RPP25 PPRC1 MRPL49 PHRF1 SSB PARP4 EIF5A2 BST2 RPP38 SNRPC DHX35 ZCRB1 FTO LMNA ANG NARS2 SRSF3 VARS2 PTPN12 PIWIL3 GOLGB1 SLC25A48 ZC3H3 FASTKD2 SEC23IP HLTF SRSF7 NUFIP1 SUCLG1 EDF1 FAM32A ZC3H11A THOC6 DZIP1L WARS2 SSRP1 XPO6 SLU7 MRPL27 KRR1 DHX37 SPAG9 MRPS2 GATB HMGN5 RNASE3 DAZ4 SMG8 CPEB2 RPL29 SKIC2 ETF1 TSNAX EIF4E2 SF3A2 YARS1 OASL RNASE4 RPP21 POLR2B CWC25 YLPM1 MRPL24 PPIA FAM50A POLRMT METTL3 WBP4 RNASE13 HSPA1B RBFOX3 PHF10 RIOK2 RPL34 EIF5B RNASEH1 ZNF768 TFB1M FNDC3B MRPL57 ATP5F1C KDM5A NONO YTHDC2 DYNC2H1 API5 RPS20 NUCLEOLIN DAZ3 SRP19 SRSF2 TDRD6 STAU1 RBM38 RPS8 DCD MTIF2 DUT SART1 MEX3A ISY1 SRSF6 DKC1 DNAJC17 KAT8 C4BPA DUS1L NOSIP ARL6IP4 ENDOV TAF15 RPS28 ATP5F1B NCBP3 RNF113A ALKBH8 ERN1 CAPRIN1 THUMPD2 CPEB1 YAP1 QTRT2 HNRNPC MRPS23 DRC9 MSI1 DDX53 NXT1 HNRNPLL RDM1 UNKL IFIT1B TNRC6B SNTB2 ANXA7 XRCC5 PEBP1 SETD7 APOBEC2 RPL24 RBM39 DNAJC21 ZNF207 NOP53 DENR EIF6 SLC3A2 IPO4 FAM133B MRPL47 RAN NIFK POLDIP3 HNRNPA3 SNRPA1 BCDIN3D TDRD3 MRPS22 SETD1B TUT7 FBN1 INTS10 RNF10 NXF2B GANAB TSLIG3B GPATCH1 CNOT10 RPUSD2 RPLP2 INTS7 DCTN2 SF3B4 HARS1 TRMT5 COPG1 SNUPN LASP1 HNRNPH3 NSUN7 PHF5A RBM45 H1-4 POLR2F RPN1 RPL4 SMN2 LRRFIP2 MRPS25 MAEL BRD2 SNRNP70 KIN DAZAP1 SART3 RAVER2 RBPMS TRAP1 SF3B2 MTDH POLR2I TARDBP YARS2 PSPC1 SCAF1 PSMC2 RPS15 MRPL18 HINT3 METAP2 SRSF5 SUPT4H1 U2AF2 CTU2 PCBP4 PRPF40B PRPF38A NOA1 PCNP DARS2 MTCL1 EIF3A CDC5L RIOK3 EPPK1 NCBP1 ZC3H7B ATP2A2 NXF3 OGN DDX39B TRMT10C JUN NANOS3 TDRD5 REXO2 RPLP0 USB1 RPL18A FLNB DRG2 RSRC1 ZC3H12B H4C8 BZW2 DCPS SSBP1 IFIH1 LSM7 TLR8 GTPBP1 PTRH2 ALDH6A1 SNRPG EDC3 RBM4B METTL8 RRP7A TRMT6 HEATR6 NCBP2L TRPT1 RRBP1 ATXN2L RSL1D1 RBM19 NYNRIN UBC MEX3C EIF2B3 DAP3 TERT SPTBN1 DUS3L MRPL2 BZW1 CEBPZ GAS2 CFL1 URM1 TAGLN2 FTSJ1 RPS18 TPT1 ZCCHC14 TPR QRSL1 ZCCHC13 RPL22L1 FARS2 G3BP1 RPL7L1 PRKDC NOL3 G3BP2 CTTN TMA7 RNPS1 PSTK PPP1CC NAA15 RPS9 SLTM SLC25A5 CAPRIN2 RRP8 ANP32A MRPL1 TIA1 MAK16 PPIF ALKBH1 CDKN2A MRPL17 SAFB MTERF4 PDCD6IP NUDT21 SUCO LSG1 NOC3L NBPF10 RBM44 PRIM1 LARP4B HSPD1 DLAT RPS2 AGO4 PCDH20 BCCIP CCT4 EIF2B1 TENT4A R3HCC1L ACAA2 RBM42 MRPL36 EIF2AK1 PRPF39 TRA2B TUT4 NOP14 KIF1C WDR3 ZC3H7A EIF2D RBFOX1 RPS21 UBQLN1 ZNF239 SNIP1 TEFM POLR2J3 UNK RBM3 RPUSD3 ELOF1 INTS12 URB1 RPL17-C18orf32 EIF4A2 DZIP1 WBP11 HNRNPDL POLR1E SUB1 RBM28 DBT EIF5AL1 APOBEC1 TRMT1 GPATCH4 SWT1 SLC35G6 RPL7 SERPINH1 GOLGA4 FIP1L1 PSIP1 PCBP3 SARNP RBM17 UTP11 POLR2D FARSA ACAT1 RBMXL2 S100A9 SRSF8 PIN4 PRRC2A CNN1 PPP1R8 SEC63 RBMX GCFC2 SND1 DDX23 PPWD1 LSM3 LRRC59 RBBP6 CELF2 GSPT2 HNRNPM RPS19BP1 DDX28 RRP15 RIOK1 CELF6 AFF4 BMS1 RARS1 DHX8 METTL14 ERN2 NOLC1 RNASE6 LEPR MRPS18A FBLL1 SUPT16H NKTR TYW1 STX7 ZMAT3 NOL7 ALYREF CWF19L1 ZNHIT6 MDH1 ENSA EXOSC4 MRPL30 NPM2 MKRN2 TXNL4B CCT3 LSM14A ENO1 RALY RPS25 PHF6 RPF2 MRPS26 TRNAU1AP RBMXL1 ZMAT2 REXO4 CMTR2 HNRNPD PC RPUSD4 CPSF6 SMG9 GEMIN5 SPTAN1 RPL26 LSM5 CHMP4B SARS2 CDV3 CASC3 VIM CACYBP EWSR1 NCOA5 MBNL1 ZFP36 RAMAC RBM15B ZC3H18 XPO1 SMAD6 EEF2 ZNF326 APEH PABPC4 HIBADH YBX1 RPS6 XPO4 SRA1 DHX9 AIMP2 ENDOG MFAP1 EIF1AD SYNCRIP DNAAF2 H4C5 NXF1 PRKAR2A DARS1 METTL2B HLA-A MRPL51 SF3A1 STAU2 U2AF1L4 LAMA2 EEF1B2 S100A4 YRDC ENDOU ARF1 MRPL10 C2orf15 ADK PHF3 CS GSPT1 SLC16A3 NPM3 RPL6 H1-3 ZCCHC17 CAST EIF3CL KHNYN MPHOSPH6 TSFM PRPF8 PSMB1 PNISR DAZ1 RBM27 RWDD4 PDCD4 RPS23 CALD1 HSPA8 HNRNPL NANOS1 DDX52 SMG1 PLRG1 SCAMP2 SRP9 CNOT12 NANOS2 RBMY1J LIN28B EIF4ENIF1 CLASP2 NUP153 MRPL45 RNF17 MRPS17 DIS3L2 RP9 CELF1 EIF3E GCN1 DDX24 RBMY1A1 PEG10 PES1 NSUN6 NSA2 EIF2S3 TRMT11 CHCHD1 CWF19L2 PRMT1 FSAF1 TRMT1L ANKHD1 MYO18A ZNF638 DDX6 RBM34 YBX2 CAVIN1 DUSP14 NDRG1 SUMO1 AHCYL2 EXOSC2 NGRN UPF1 MTHFSD RBM14-RBM4 DIS3L SORBS2 P4HB LRPPRC SYNE1 HNRNPK PA2G4 PDCD11 TRIM21 SCAF11 CCDC86 RRP1B BOLL GEMIN7 NUFIP2 MRPL33 RPL7A NDRG2 MTO1 PPIB DDX20 RAVER1 POLR2L RPL10A ELAC1 SHQ1 DNMT1 SRRM2 XRN2 IMP4 H1-5 MRPL19 METTL5 CPSF1 TRIM71 PPARGC1B PRPF19 NMD3 KHDC1L STN1 AFF2 PINX1 EIF4A1 FARSB MRPS33 PUSL1 SIDT1 ZFR AGO1 CYCS MRPS6 CPSF2 SRP54 DBNL DHX32 EIF2AK3 TMED10 PATL1 TBL2 MRPL3 CPSF4L THG1L LSM2 EEFSEC WDR36 SNRPN CAND1 SIDT2 CHD2 MRPS15 ZYX NELFE RPS3 DBR1 MAPT RPL14 SRSF9 ATXN1 RNASEH2B ATXN1L PKN2 KMT2C USP42 H4C13 VCP HNRNPH2 DHCR7 HDAC2 EEF2K CHLSN DDX31 RPS10 RPL28 EPB41L2 CCDC43 ERI3 TECR RPRD1B YWHAE RO60 IGF2BP2 TARS1 MRPS14 RBM8A DIS3 LBR FBRSL1 DCLRE1C RNPC3 MRPS24 RPL23 SMNDC1 CSDE1 LGALS3 TGS1 LARS1 ABT1 ARCN1 MTIF3 EIF2AK2 DCP1A MCAT CMTR1 DDX19A HNRNPU GPKOW SUPV3L1 WDR75 PPAN PAN3 EIF1AX SNRPD1 IPO8 RTCB KHDRBS3 TENT5A DDX56 PPIG SNRPB2 PAN2 PAPOLG H4C6 CPEB3 RPL13A RPRD2 EMG1 XPO7 RBM25 TRMT61B CCAR1 PTGES3L-AARSD1 DUS4L EEF1A1 EXOSC3 UTP18 INTS3 GEMIN4 SRPRA GTF2F1 GATC NSUN2 RBM23 H1-10 LRRFIP1 CORO1A ROR2 BUD23 MTREX MTPAP HSD17B10 APOB PUM2 RPL36A CCNT2 EBNA1BP2 CRKL HSP90B1 TENT4B RPL17 EIF3G APOBEC3B NOVA2 CLTC CHD3 MAP4 POLR2E MRPL42 MRPL38 ANP32B MEPCE MOV10L1 DNM1 AQR PABPC1 CD44 RANBP6 ST13 NOL6 CHTOP SLC4A1AP MAGOHB ATP1A1 NDUFV3 GRSF1 KHDRBS2 INTS9 RPL13 ISG20L2 HMGB1 SMAD9 SRP68 NOP10 SF3B3 ADD3 MAPRE1 LARP1 GIGYF2 HSPA1A TACO1 CPSF3 PTRH1 ABCE1 EIF3B THOC1 MRPL9 PKM PARK7 RBM4 OAS2 LGALS1 AGO2 RPL3L MRPL20 MRPL37 PQBP1 MRPL35 H4C2 YWHAB ZC3H10 SETX DHX34 METTL16 POP7 WDR12 C12orf43 CHERP DDX5 RPS12 ACO1 DHX40 CFAP20 MRPL44 EPB41 NOC2L IFI16 CNOT4 ASS1 NOL9 WDR6 SNW1 MGST1 RPL38 QTRT1 SRP72 HMGB2 ILF2 H4C1 BAG4 AEN CALR APOBEC3H UBE2L3 MARK2 S100A16 WDR83 LSM8 U2AF1 C19orf47 ASCC1 CLK1 PNPT1 TRMT2B RPL10L DDX60L NUSAP1 EML4 TMA16 RBM48 SCAF8 NOVA1 SNRPD2 KHDRBS1 DDX43 DUSP9 LDHA CLP1 PPP1R10 EIF4E3 CC2D1B TFB2M RNASE10 METTL25B RPL11 UTP23 INTS6 RBM24 AFF1 PAIP2B EXOSC6 TUT1 SMAD5 LUC7L NOL11 PTGES3 ZC3H15 EPS8L3 DDX59 TNRC6C WDR4 TDRD1 IGF2BP3 MEX3B ESF1 PLA2G1B MRPL16 R3HDM1 FMR1 DDX46 GP2 MRPL32 RBM46 AGFG1 SCG3 RBM15 EIF1 DHX36 PPIL4 CADM1 GRB2 TPD52L2 MRPS18B EXOSC5 FNDC3A HSP90AB1 SPOUT1 MRM3 GMPR2 LARP1B CSTB TPX2 TCOF1 PRR3 CGN ZNFX1 SYF2 FBXO17 ELAVL2 MRPL21 PABPC1L KPNB1 EIF2S2 MRPL48 THOC2 SMAD7 SPEN PDAP1 DALRD3 RPL41 CARS1 FSCN1 EXOG SREK1 CXXC5 SMAD3 RALYL LTA4H SEC61A1 POLR2J2 TRDMT1 UTP6 RPS4Y2 IMP3 MRRF C11orf68 ERAL1 TIPARP SURF6 DUS2 NIP7 SLIRP DHX58 PAWR TRMU THUMPD1 PDLIM5 CDK13 RRP9 RPL23A RBMS2 EIF2AK4 CCDC137 ZC3H12A MDH2 ZNF622 RNGTT FUS CALR3 CNOT6 PPHLN1 INTS11 PARS2 NAA50 PDIA4 RBM41 INTS5 ALG13 SMAD4 SMN1 VARS1 ERI2 GTPBP10 TRIT1 USP36 LIN7C UBA1 NKAP MARS2 HSPB1 MYH9 SNRNP27 ZNF385A STRBP RPL10 POLR2G HBS1L DNTTIP2 METTL1 GGCT RNASEK TRIM28 RPS4X EIF4E NOB1 MTRF1 SNRNP48 SCAF4 DAZ2 SUPT5H HEXIM2 ZFP36L2 FKBP2 RPLP1 CLK3 TLN1 THOC3 VIRMA GFM2 POP1 PATZ1 INTS8 GEMIN2 BOP1 ALDH18A1 SSR1 POLR2H ZNF579 RBMS1 HNRNPA1L2 SF3B6 BASP1 DDX51 DUSP11 MACROH2A1 UBA52 TSN TAGLN RPS14 TCERG1 PMS1 PELO MRM2 BCLAF1 NSRP1 MIF4GD RPS7 RPL21 PRPF3 OAS3 CSRP1 RPL18 DIDO1 ESRP2 RPP40 RCC1L ANKRD17 DDX27 ELAVL4 IMMT POLR2J MVP LYAR YWHAG HSP90AA1 CLASRP GEMIN6 PAIP2 FASTKD4 DHX57 LSM4 NR0B1 SECISBP2L FAU DDX54 INTS2 LARS2 GRWD1 LIN28A LLPH PCBP1 MRPL22 IFIT2 PABPN1 PDCD7 RBBP5 BLTP2 IARS1 MTHFD1 SRSF10 APOBEC3G EIF3I PRP4K H4C12 EIF4E1B PUS7L RNASET2 LCMT2 TFAM MBNL2 IPO9 DHX29 RBM47 GNE RNASE9 RPL9 SRPK1 MYO5A MRPL53 RPL27A PUM1 THRAP3 POP5 HADHB MRPS35 IBA57 RAE1 MRPL4 UTP14A PARP1 AATF TNPO3 BUD13 YTHDF2 CSNK1E CNOT9 DYNC1I2 FUBP3 DHX33 HNRNPH1 HDLBP AAR2 USO1 SRPRB HSPA9 ZFC3H1 EPRS1 CNOT7 ELOA TDRD9 PRDX3 ASH1L DEK AKAP8L AIMP1 CTNNA1 FRG1 CSDC2 CARHSP1 TMEM214 RPL26L1 CLK4 MRPL11 SAMD4B HNRNPCL1 NUCKS1 MRPL40 SF3B1 AARSD1 SAP30BP CDK11B RBMX2 TOE1 C1orf52 KTN1 RPS3A IARS2 ARHGEF2 SERBP1 PUF60 GPR161 CTIF MTFMT LUC7L2 STIP1 INTS6L ZCCHC8 RPS17 SRP14 RPL35 ZGPAT PURB P2RX7 EIF1AY SORBS1 ZC3HAV1 RNASE1 SRRM4 YBX3 DCP2 MAGOH PARN ENOX2 RPL31 DDX50 CNOT6L RBM14 CNOT8 LDHB UTP4 ZC3H14 APTX FASTK PSMD4 LSM12 ATP5F1A UTP14C PDS5A SEC31A UBE2O FKBP4 WDR43 FAM120B RBM7 MCTS1 TSR2 DAZL TARBP2 PTDSS1 KRT18 ACTN4 SON MPHOSPH10 TMEM263 KGD4 RNASEH2A UBE2N RPS16 RACK1 EEF1AKMT2 POLR1G MRPL52 GUF1 HERC5 PABPN1L RUVBL2 MRPL15 CPEB4 SELENOH MRPL41 ROCK2 COA6 RPL19 DYNC1LI1 KPNA2 CSTF1 EIF2B4 CACTIN HNRNPR CPSF7 TARS3 TYW2 PWP2 EEF1A2 RTCA RIDA DNAJC1 KHSRP TOP1 PRPF38B ENOX1 FDPS TAF9 IGF2BP1 TARS2 PIWIL4 ADAR CNOT2 DDX42 LSM10 SLBP SFSWAP ELAC2 URB2 NFX1 TUFM TRMT10A ANK3 NSUN3 TNS1 MTRFR CSTF2 CHGA LENG9 IREB2 DGCR8 GNL1 SAP18 NLRP11 ATXN2 BCLAF3 PLD6 SHFL NDRG4 NOL12 DHX38 SPTBN5 HOXB6 UBE2M ARHGEF28 CIRBP RNASEL ZNF106 TYW5 DCAF13 MRPL23 NAA38 ZFP36L1 MRPS16 ALDH7A1 POU5F1 HNRNPA0 ADAT1 GNL3L H1-0 TMPO RBMS3 UTP25 C1D PPID IFIT3 SCAMP3 HADH NTPCR BYSL SMG6 DDX25 ZC3H13 IPO11 NAP1L1 RBM5 ZC3H6 HEXIM1 TSEN2 ZCCHC24 PPARGC1A CLNS1A ZC3H12C TSLIG3A HMGB3 EZH2 FLNA MRPL43 PRPF4 DBI DDX3Y ADAD1 ACIN1 NOL8 FTSJ3 AARS2 HELZ DDX60 RPL39L ANGEL1 SMAD1 C1QBP RRS1 SRFBP1 GTPBP3 SMAD2 SAMHD1 RNASE2 KHDC1 ABCF1 SPATS2L DND1 RSRC2 MRPL46 AKAP1 ERP29 FBL REPIN1 NXT2 SMC1A TXNL4A RPL35A EXO1 CELF3 QKI PLEC MACF1 DDX39A PNRC2 RC3H2 DNAJB12 PNO1 RBMY1D RPS27 WDR46 NOM1 CDC42EP4 DMGDH SETD1A PAIP1 ADAT3 NUTF2 YTHDC1 FLYWCH2 SRSF12 TSLIG3C NSUN5 NSUN4 DNMT3B NOP2 NUDT16L1 CHCHD3 LSM1 EZR HABP4 TST SNRPE LMF2 TARBP1 ADARB2 CCDC47 EEF1E1 GOT2 AFP ACO2 RTN4 MRPS12 PCBP2 PUS3 KNOP1 FKBP1A UPF2 DDX19B TRMT13 TSR3 DNAJC2 CNOT1 CKAP4 MTERF1 AKAP17A PTPN1 EIF3L PABPC1L2B UBE2I FXR2 THUMPD3 MRPL12 EIF2S1 PUS10 CISD1 HSPA5 LUZP4 RPS27A SEC61B CPLX2 EIF4A3 GPATCH8 RPUSD1 GTF3A ERH TSEN15 SDAD1 FUBP1 RBM43 HMGN2 TEP1 ZC3H12D CSTF2T LIMA1 PRORP SMG7 ZRANB2 SUZ12 RBM10 RIF1 ANXA11 PIH1D1 RDX TDRD15 LARP6 EIF4B TSR1 AKAP8 UBFD1 MRPS30 RANBP17 CRYZ SLC25A11 XPOT PRDX1 RPL12 DDX10 PAFAH1B3 MRPS21 NOCT PCF11 SECISBP2 NUP42 PTCD1 RBM12B PTCD2 PRPF31 MSL3 FADS2 EIF3K ARPC1B NPM1 RPL36 RPS13 FDXACB1 PSMC1 IDH1 TLR7 OAS1 TRUB1 EIF5A SEC62 APEX1 TLR3 PABPC3 UBAP2 EIF4H CDK5RAP1 AARS1 HNRNPUL2 GAR1 DDX18 JAKMIP1 CWC15 CPNE3 LSM11 GRN CCT6A RPL30 MTG1 SRRM3 PSMA6 TSEN54 GTF2E2 SRRT RNASE11 ZMAT5 PDIA3 CTNND1 EARS2 DCN SRBD1 CNN3 PRKRA RPP25L CCT2 ADAT2 EXOSC10 TCEA1 CRYAB WRAP53 PRPF6 RBM22 SNU13 WDR5 DDX47 PHGDH RNMT SNTB1 RBM11 BARD1 RPS19 CWC22 RBM18 NOP9 FASTKD3 IFIT5 GNL2 TCF20 ZFR2 NOP16 METTL2A DDX17 FAM120A HARS2 UHMK1
Column: 41598_2025_16291_MOESM2_ESM.xls-RBP_list_human_final-A1CF

Genes (1646): IPO7 MRPS21 POLR2A ILF2 PRPF8 TEFM MAP4 XPO7 TRNAU1AP LUC7L2 LSM8 UBE2I CS SLC25A5 HSD17B10 DRG2 PUM3 GPATCH4 NXT1 PTMA RPL6 AHNAK RBM12 ALDH7A1 RPRD2 MRPL35 CFAP20 MRPL51 MRPS22 SUPT6H CDC42EP4 DDX39A EXOSC10 XRCC6 RBM28 PTRHD1 ERAL1 PRMT1 YWHAZ ZCCHC3 SETD1A ANXA7 FLNA RPS23 AAR2 RBM12B LSM7 RRP9 RCC1L ZC3H7A CDC40 GMPR2 EPB41 EZR PEF1 DROSHA LONP1 CCAR1 U2SURP SNRNP27 WDR43 CCT4 NOL10 DDX39B ZC3H6 DBNL TRPT1 UPF2 OGN MRPS5 PIN4 PURA EIF2S3 PRPF38B NAT10 RNASEL PRRC2A DHX8 SNRPA1 ENSA GUF1 RIOK2 PPIH EIF4E2 RPS26 TNPO1 LDHB SNTB2 PTCD2 ROR2 TKT PDE12 IMMT DHX16 ZCCHC2 MRPL21 PLEC GAR1 ADAT1 PSMA6 TRMT1 PELO PRRC2B ZCCHC17 DDX20 DUSP11 PSMC2 RBMS2 RBBP6 MAGOHB RPL18A WDR5 SMAD3 GTF2E2 CNOT2 APEX1 CRYAB DAP3 RBM15B C1QBP POLR2F STAU2 UBE2O AKAP17A FAM133B RALY FAU YRDC SNRPE LMF2 CWC15 ARL6IP4 BST2 CRNKL1 MSL3 CSTB MAT2A TBL2 FARS2 MRPS6 RPL18 KCTD12 SAMHD1 EEF2 XAB2 RPUSD3 RIDA C1D R3HCC1 SRSF6 ASH1L SNRPC MRPL42 SAFB SRRT CPSF1 NOP10 TPR ZNF326 MRPS30 SCAMP2 DYNLL1 KHDRBS3 ASCC1 SUZ12 GEMIN7 PYM1 ZCCHC24 RPL32 WARS2 SF3B4 DHX57 SMG7 PDCD7 SFSWAP PABPN1 SPAG9 DNAJC17 CCDC43 POLR2E DHX58 TNPO2 HDAC2 PARP4 TRMU QTRT1 LSM14A MRPL37 PAN3 TRIM21 SNTB1 PPAN RPUSD2 ARHGEF2 HSPA1B UNK GNL1 PDCD4 FASTK NAP1L4 DDX1 SARNP YTHDF3 SRP54 DYNC1I2 UPF3A FBXO17 DNM1 TSFM DDX3X UBQLN1 BMS1 ENOX2 IFI16 RNH1 MACROH2A1 PSIP1 RANBP6 ATXN2L FKBP3 FASN GPATCH8 MRPS25 HABP4 EIF2B5 GNL2 FMR1 RPL7L1 DIDO1 SETX DDX56 RPL39L DCP2 BZW2 HADH HSP90AA1 LMNA TYW3 ETF1 PNPT1 XRN2 TIA1 DHX15 H1-10 HLA-A RARS2 RBM41 CNN3 MRPL1 DDX18 PUSL1 TRA2A DDX52 SAFB2 SNRPB BAZ2A ESF1 TRMT1L ERP29 TRAP1 EIF3L EIF5 RPS3A TPT1 PUM2 H1-4 METTL2B DNAJC1 LLPH RPL35 PAFAH1B3 SEC31A KIF1C TRMT6 INTS5 COL14A1 TIPARP MRPS15 G3BP1 METTL5 HNRNPD TSNAX GSTP1 LASP1 CYCS MRPL40 SPATS2L RPF2 EZH2 MRPL20 RBMX TNRC6C SUGP1 FUBP3 ASCC3 ATP2A2 GSPT1 METAP2 SNRPD2 MBNL2 APOBEC3C ABT1 SSR1 RPP25L SRPRB ANG RC3H2 NDRG1 EEF1E1 DDX31 ZMAT5 DRG1 MTFMT NONO NOL12 SUCLG1 PCNP HSPA8 SMNDC1 RPP40 SRRM3 SART1 SYNE2 PQBP1 NAA50 C12orf43 IDH1 CWC27 KNOP1 RPS19 PARP1 RBM8A RPS6 CCT2 NOM1 LSM4 SAP18 SCAF1 KHNYN CEBPZ CNOT8 SRPK1 TECR TSLIG3A UBTF RDX PPRC1 MTDH NDUFV3 DBI XRN1 SECISBP2 SNU13 RPL19 UBA1 MRPS7 FYTTD1 INTS8 NIP7 NCBP2 SNW1 DIS3 MRPL3 DUS1L PRRC2C DNAJC21 N4BP1 DNAAF2 RBMS1 SF3B5 CPSF3 NUDT16L1 TST UBE2N SF3B1 HMGB1 NCBP1 MRPL52 EIF2AK1 RPS15A UTP18 TRA2B NUP42 RPS29 RUVBL1 CARS2 YARS1 FDPS TARDBP AUH MAPRE1 PUM1 RPL22 LARP1 URM1 ZCRB1 CFL1 RPP30 GTPBP3 SHFL SNRNP48 MRPL4 SERBP1 ATXN1 DIS3L2 SCAF4 DNAJA1 ZNF207 LAMA2 RPL24 DDX17 EIF3K ABCE1 TRMT5 SAMD4A FASTKD4 EEF1B2 RBM6 CHLSN LARP1B ADD3 RBMX2 MAP1B ARHGEF1 BAZ1B POLR2K SUPT16H MEPCE ARPC1B CTNNA1 DDX6 MRPS34 PRPF3 EIF4A3 DEK CACTIN EXOSC4 MPHOSPH10 DUT PRPF38A PDS5A MRPL48 CAT RPS17 EPRS1 ADAR FLNB UNKL LRRC47 NQO1 EIF4E FNDC3A TSLIG3C USP10 SRPK2 PCBP3 EIF4G3 MRPL13 ZC3H8 TASOR AGO1 NSUN2 IMP3 PHRF1 RBFOX2 RBM25 FCF1 TNS1 RBM23 LDHA NKTR APOBEC3G NUFIP2 RNASEH2C PTGES3 DDX50 ZNF106 AEN MANF ZNF598 ZFP36L1 EBP MRPS31 CCNT1 DYNC2H1 RBM43 DHX37 WDR75 NOL3 CNOT3 CDK9 IPO13 RPS15 ELOF1 ANGEL2 MRPS12 CPNE3 PUS1 SF3A1 HSP90AB1 METTL1 G3BP2 NOC2L S100A9 UBE2L3 RBM33 ACO1 RNF113A BRD2 THG1L RPGR TNPO3 HMGB3 RAE1 RWDD4 FNDC3B AKAP8 RPLP1 RPL35A SF3B3 NUCLEOLIN MRPL17 TRMT13 NXT2 MAK16 NOA1 WDR3 HBS1L MRPS28 SND1 RNASE4 SRSF2 DHX33 TMEM263 HARS1 PUF60 SLU7 ACAT1 PHF3 FLYWCH2 STIP1 WDR36 IPO4 KIN COPB1 HNRNPH2 ARF1 LIN7C PRKDC NUDT16 CSDE1 RPL7A RPS5 TMPO PPIE UPF1 H1-3 HSPD1 RPL34 EIF4A2 EEF1D HLTF PFN1 RPL14 SSU72 PTBP1 UBC NOB1 TRIM28 WDR12 CIRBP TCOF1 CNOT6 PSMC1 USB1 NAP1L1 UTP3 DDX42 SLIRP DENR MRPS18C MRPL15 TNRC6B PPIG TRMT10C EFTUD2 ERI3 S100A4 ZCCHC8 SAMD4B PNN IARS1 RPS13 PNRC2 PSMA4 AATF CCDC86 BCLAF1 CPSF7 HINT3 AKAP8L HNRNPC TRIT1 TSEN34 ERN1 SRSF11 PPIL4 PPP1R10 HIBADH USP39 LARP4B DYNC1H1 NKAP RPN1 PAIP1 MRPS9 RPS12 LEPR RPLP2 EIF5A2 PNO1 SREK1 RPP38 HNRNPUL2 CHCHD3 NPM1 GPKOW YLPM1 PTDSS1 EIF2B2 MTRF1L FSCN1 HNRNPLL EIF1AY MKRN2 DZIP1 MRPL24 HELZ PCBP4 ATXN2 PA2G4 COPG1 KTN1 NUCKS1 RPL36AL CHMP4B C1orf35 ALDH6A1 AGO3 LARP6 NTPCR TSR1 DDX5 UTP20 RCL1 RPL36A ACO2 HNRNPU TRMT11 NOP14 TARBP2 RPL39 CDK13 USO1 SF3A3 RTF1 CHTOP CSTF2T RPS4Y1 NCBP3 CCDC9 CHD2 MRPL27 PDIA4 EIF3D YWHAE PPIL3 OAS3 SRBD1 RPS9 SRFBP1 DKC1 MRPL16 MTIF2 DHX30 ZRSR2 ZC3H13 KRI1 CKAP4 CNOT7 RPL23 XPO5 CASC3 UTP14C SNRNP200 NOP16 SLC3A2 TRUB1 FN1 MRPL43 HEXIM1 MRPL28 TFAM HDGF CMTR2 ADD1 ABCF1 CCDC47 UBE2M CNOT11 GCN1 RPS2 RPL22L1 R3HDM1 WDR33 DCAF13 EIF1AD MRPS17 INTS12 MRTO4 PHF10 MYO18A DZIP3 EIF4A1 FKBP2 PHF6 RC3H1 NSF PSMA1 U2AF1L4 CHERP ZFP36L2 ZCCHC14 CMSS1 CDK5RAP1 TBL3 SRSF5 FXR1 TSR2 RIOK1 RBM18 KRR1 TWF2 SUCO CHCHD1 PPIF RNF10 PUS7 CCDC59 CLTC API5 GIGYF2 VARS1 SRP19 DDX51 HTATSF1 RPL13A RPS11 RPS4X DDX46 RBMXL1 EIF2A SNRPD1 NOLC1 DCN KDM5A NFX1 RNPS1 LRPPRC SRSF10 CELF2 CAPRIN1 CRKL CCDC124 THUMPD3 SART3 RP9 LRRC59 RPL29 RPUSD4 PIH1D1 SNRPD3 MRPL36 LRRFIP1 MRPL32 PRPF19 ALDOC DHX36 POLDIP3 RPL27A TACO1 RPL10 MRPL14 RPS18 RPUSD1 DDX27 SRSF4 SRSF8 SMC1A PSMD4 RPS27L MAGOH DDX21 TRUB2 EEFSEC SMG9 CELF1 MTRFR RSRC2 SAP30BP CISD2 DLAT MRPS16 EIF2AK2 TMED10 GTF2F1 DDX19A PATL1 UBA52 YWHAG DAZAP1 ZCCHC7 PMS1 DCP1A MRPS10 GEMIN8 SBDS NSA2 LARP7 DCTN2 CALD1 SUPV3L1 SNRNP35 EWSR1 SNRPG THOC2 TARS3 IDH2 RPL26L1 SELENOH HDLBP DICER1 ZNF385A IPO9 NUP153 TRMT112 HNRNPF PKN2 HNRNPH1 U2AF2 STRAP TAGLN CSTF3 PABPC1 NPM3 EIF3E METTL16 R3HCC1L DIMT1 TNRC6A CCAR2 TFB2M CNN2 RNGTT ZC3H12A STK10 PRKAR2A YAP1 EIF4B PES1 H1-2 HSPA5 RARS1 POLR2L FRG1 CNP DDX3Y MRPL2 DALRD3 METTL2A CAPRIN2 RPL31 EIF2AK4 GOLGA4 MRPS23 NMD3 RPL23A RBM39 CCT6A YTHDF2 HSP90B1 POP4 CLASRP FBL YTHDF1 RPL13 KPNB1 PEBP1 POP5 YWHAB STAU1 MRPS2 RNMT REXO4 REPIN1 THOC6 FBN1 POLRMT CLNS1A EIF1B PURB DZIP1L TRMT2A PPIB PDIA3 NOL7 IPO5 CNOT4 SNRNP25 POLR2D MCRIP2 EEF1A1 WBP11 DDX41 SLBP MRPL49 EXOSC1 NOC3L CADM1 CPEB1 EXOSC3 EML4 ADARB1 BAZ2B UBAP2L IREB2 SRA1 MBNL1 SETD1B SON GFM1 RIF1 RBM7 MIF4GD TBCA LSM10 RIOK3 CPSF4 PABPC4 TPD52L2 FADS2 EIF2D EEF2K APEH POLR2H ALDH18A1 DDX54 RPP14 DNAJC2 TSN C11orf68 RPS3 PPP1R8 SF3B2 CPEB2 SNRNP40 FUBP1 MRPS18A TAF15 PRPF40A RBM42 PTPN12 GANAB SMAD7 RBM19 EMG1 IFIT1 GCFC2 EBNA1BP2 SCAF8 UHMK1 OLA1 TIAL1 POP7 YBX1 MSN CDKN2A MKRN1 MECP2 EIF5AL1 DGCR8 AARS1 THUMPD1 MDH2 RNPC3 LRP1 CLK1 SUPT4H1 RRP1B PRPF39 PRP4K NDRG2 INTS10 RPS20 RNASET2 REXO2 LUC7L NOP58 SKIC8 EIF3M PDLIM5 CSE1L ERI1 SLC4A1AP UPF3B FARSB CTU2 DHX40 PPIA WBP4 MRPL44 ANP32B BUD13 MRPL19 SRSF3 INTS1 ENDOV DHX32 SMAD5 AFF4 IMP4 ZNF622 PCBP1 NOVA1 VIM ISG20 RRP7A PAWR DDX19B RBM17 GAPDH GTPBP4 TCERG1 SETD7 PTBP3 SEC61B MYH9 ANP32A ZNF346 ALG13 GRWD1 TCEA1 LSM2 ALKBH5 DHX9 RPS10 DBT GRN FBRSL1 TFIP11 GLRX3 RPL28 RPL17 SYNCRIP FAM120A LSM1 HNRNPUL1 ZFR OTUD4 FAM120B MOV10 PHAX MRPL10 EIF1AX RPS21 CNDP2 TCF20 QKI SF3B6 HNRNPM FAM50A WDR83 PRPF4 PHF5A KHSRP EDF1 AFF1 THRAP3 NSUN6 USP42 YBX3 MRPS11 METTL14 R3HDM2 GLE1 EXOSC2 WDR46 CDC5L ZFP36 HNRNPL NHP2 SUGP2 CTIF DDX24 ANXA2 EXOSC8 PPWD1 RPL10A GEMIN6 RBMS3 ACIN1 ZRANB2 RPL9 RPL38 CXXC5 NOL11 LSM12 UTP4 SRSF1 HSPB1 RBM14 ELAC1 EXOG RBM22 SPTBN1 BTF3 APTX NIFK LARP4 EXOSC6 PCF11 RPS7 USP36 GPATCH1 IPO8 HNRNPK TGS1 EIF6 BLTP2 AGO2 SYNE1 METTL8 PPID RPS27 HNRNPA0 DIAPH1 RBM3 METTL3 NELFE SMG1 RPL12 RRP8 FASTKD5 UBAP2 DNTTIP2 PRDX3 PCBP2 OAS1 TUFM PNISR NOC4L STXBP1 TSEN15 FAM32A RBM10 IFIT3 ENDOG EIF3A LSG1 CLK3 POLR2G TOP1 PDAP1 CCNT2 RRP36 SMAD2 PUS7L RO60 ZNHIT6 PAICS SMAD1 NKRF TRMT61A MRPS26 FXR2 STX18 TRMT61B TSR3 RPL7 HELZ2 SNRPN SFPQ PTRH2 CNBP KHDRBS1 CMTR1 KPNA2 DIS3L CTNND1 C1orf52 CARHSP1 SPOUT1 RBM26 RPS8 HNRNPA3 ZMAT3 ENO1 NUFIP1 PTPN1 DDX49 IARS2 HMGB2 NOL8 RBM27 UCHL5 PRPF18 ISG20L2 LIMA1 GNL3 MYO5A MRPL30 ZC3H15 MRPL46 SUB1 LARS1 MVP EIF4G2 CD44 TARS1 MRPS24 LSM11 TYW1 GOT2 RPP21 HNRNPA2B1 RUVBL2 ASS1 RNASEH2B AIMP1 CTU1 TDRD3 EIF2S2 THUMPD2 ATXN1L SSRP1 SRP9 RRP1 TLN1 BZW1 SRP68 SSBP1 SRSF7 SYMPK SF1 CDK11B CANX EIF3H ZYX RTN4 BOP1 RPL37A FARSA CD2BP2 DDX10 CPSF2 YTHDC1 POLR1E SRPRA JUN MYBBP1A AGO4 ANXA11 ST13 SCAMP3 YARS2 TMA7 IGF2BP2 XPO1 CPSF6 THOC5 SCAF11 RACK1 ZC3HAV1 RSL1D1 RPP25 DLD RBM4 EIF3J POLR1G TOP3B MRPS27 RBM4B SMG6 HNRNPH3 RTCB RAN EEF1G TRIM25 HEATR6 NDUFS6 MARK2 RSRC1 PRPF6 RRP12 LBR TES RPL5 TCP1 CCT3 CNOT6L BRIX1 FTSJ1 SDAD1 RPS14 NAF1 MTPAP MRPL54 LAS1L GRB2 FASTKD2 ARCN1 GEMIN5 SPTAN1 CLK4 CNOT12 RPRD1B KGD4 UTP23 PTBP2 RPLP0 MEX3C CTTN MRPL57 CSNK1E SLTM RPL36 SKIC2 EED UTP11 STX7 MRPL9 DDX59 MRPL12 MRPS33 RPF1 TXN MSI2 ROCK2 POLR2I SF3A2 RSL24D1 NCOA5 TMEM214 DDX23 DUSP14 NUTF2 MRPS18B SEC63 LSM3 ALYREF SRRM2 PDCD6IP PUS3 DNMT1 SORBS2 LRRFIP2 MFAP1 FTSJ3 SRSF9 RCC2 PRPF31 PGRMC1 HMGA1 REXO1 GTPBP1 PELP1 CNOT1 MTIF3 CHD3 SMG5 AIMP2 ISY1 ELAC2 ZCCHC9 CNOT10 ZC3H18 UTP6 FEN1 ATP1A1 MCAT ZNF638 PPP1CC BAG4 RPSA NOL6 ANKHD1 VCP FKBP1A UTP14A TRIP6 SUMO1 PAPOLA DRC9 RPL27 TRNT1 BICC1 RPS19BP1 KYAT3 CWC22 AFDN ZNF768 RRBP1 PHGDH EIF4G1 KARS1 MGST1 PSMB1 PRKRA TRMT10B RPS28 CWF19L2 DYNC1LI1 SNRPA EXOSC5 LSM14B GSPT2 MRPL50 EIF2B1 FIP1L1 UBFD1 AGFG1 DDX55 EIF3I GOLGB1 POLR2B SUMO2 OAS2 NOL9 EIF2B3 RANBP2 DUS3L RPL30 H1-0 THOC7 GDI2 NOSIP CALR SLC16A3 XPOT RRS1 LGALS1 CISD1 EXOSC7 RPL15 SPEN TMSB4X NMT1 FKBP4 MRPL41 NAA38 MRPS35 EDC3 POLR2J TXNL4A LSM6 KRT18 HNRNPA1 PLRG1 CSTF1 TAF9 DHX38 TRDMT1 NXF1 NOP56 TRIM56 ZNFX1 HNRNPR MACF1 SNIP1 NAA15 P4HB NUDT21 RPS25 NME1 GTF3A EIF1 SUPT5H HSPA1A HSPE1 RPS24 SNRNP70 EIF3G DDX60L ZC3H12C SNRPF INTS3 RPL41 SNRPB2 HUWE1 EPB41L2 RPL26 INTS4 RPS16 GRSF1 HNRNPAB PDCD11 MDH1 NSRP1 PARN ZNF579 LUC7L3 KAT8 XRCC5 ELAVL1 NGDN SIDT2 CARS1 CACYBP GGCT ZC3H7B ACAA2 DST ALDOA BYSL HSPA9 CNN1 ERH IFIT5 LTA4H SSB ZC3H14 SRRM1 CSRP1 EIF3B MRPL47 EIF2S1 SRP14 HEATR1 PTCD3 MRPL22 PAIP2 WARS1 RRP15 RPL4 RTCA SYF2 FTO MRPL39 EXOSC9 LGALS3 S100A16 RPL8 PTRH1 PSPC1 DBR1 MRPL18 DHCR7 CNOT9 SNUPN DHX29 YTHDC2 SPATS2 TMA16 MEX3D MAZ ADK THOC1 EIF5B MCTS1 SEC62 SECISBP2L INTS6 SEC23IP XPO6 CAST MRPL33 SRP72 SLC25A11 GATC SHQ1 RPL11 BCCIP SEC61A1 NARS1 PAN2 WDR6 DNAJB12 KMT2C NSFL1C ZMAT2 PARK7 RPL37 DARS1 FSAF1 HNRNPDL MRPL45 MRPL34 EIF2B4 MRPL55 SURF6 RBM5 ANKRD17 ACTN4 ILF3 RPL21 TAGLN2 FUS CCDC137 EIF5A CWC25 AQR SERPINH1 ARHGEF28 CDV3 PC PKM MPHOSPH6 TFRC MRRF HADHB RPS27A HMGN2 MRPL23 PPHLN1 ZFC3H1 LSM5 COA6 GPR161 SMAD4 RNASEK CPEB4 RNASEH1 RBPMS MRPS14 TXNL4B LYAR MRPL11 EIF4H RPL3 POP1 PRDX1 BASP1 CAND1 NSUN5 DCPS TSLIG3B
Column: 41598_2025_16291_MOESM4_ESM.xls-DFU_NH_Foot_vs_H_Foot_rbp_genes-gene

Paper: PMC12375008 (part 1 of 2)
